Paper: PMC12586667
Source: Rummagene, which extracts columns of genes from supplementary tables. Genes are given as human symbols even where the study used another organism, and not in the table's order.

Column: 41598_2025_22425_MOESM1_ESM.docx-0-Gene_Symbol
Genes (19): ABCB1, ABCG2, ALB, ASGR1, CES1, CES2, CYP1A2, CYP2C19, CYP2C9, CYP2D6, CYP3A4, GAPDH, HNF4A, ISX, POR, SI, SLC15A1, UGT1A1, VIL1
